Paper: PMC7393908
Gene lists read by software from the paper's tables and supplementary files (Rummagene). Names were converted to human gene symbols, whatever the organism studied; row order is not kept.

Column: 12885_2020_7198_MOESM5_ESM.xlsx-Table_S3-Unnamed_3; 12885_2020_7198_MOESM2_ESM.xlsx-Table_S2-Supplementary_Table_S2_Gene_list_of_our_targeted_NGS_panel
Caption: A total of 1240 candidate variants were identified in 46 genes (Supplementary Table S**3**)  Additional file 5: Table S3. Variant list
Genes (46): B2M, BCL10, BCL2, BCL6, BRAF, CARD11, CCND3, CD58, CD70, CD79B, CDKN2A, CREBBP, DDX3X, EP300, EZH2, FAS, FBXW7, GNA13, ID3, IRF4, KLF2, KMT2D, KRAS, MAP2K1, MEF2B, MYC, MYD88, NFKBIE, NOTCH1, NOTCH2, NRAS, PIM1, POU2AF1, POU2F2, PRDM1, RHOA, RRAGC, SGK1, SOCS1, STAT3, STAT6, TCF3, TNFAIP3, TNFRSF14, TP53, XPO1

Column: 12885_2020_7198_MOESM3_ESM.xlsx-Blacklist-Unnamed_4
Caption: variants’ screening. Detailed variants information included in the blacklist were listed in Supplementary Table S**7**  Additional file 3: Table S7. Top 50 frequent variants included in the in-house curated blacklist
Genes (21): BCL10, CARD11, CD58, CD79B, CREBBP, DDX3X, EP300, GNA13, ID3, IRF4, KLF2, KMT2D, MEF2B, MYC, NOTCH1, NOTCH2, PIM1, PPM1D, PRDM1, RRAGC, SOCS1
